Source: Rummagene, which extracts columns of genes from supplementary tables. Genes are given as human symbols even where the study used another organism, and not in the table's order.

Genes (35): NSD2, REEP5, BEX3, H4C8, TEAD1, MAF, RSBN1, LRIG1, EEF1A1, SGCB, DSG2, FGFR3, MAGEB2, CEP85L, PKP2, SEPTIN9, HTR2C, PFKP, HMGN5, TMEM255A, NAP1L3, TCEAL9, NUDT11, RAB15, ROBO1, AGAP1, FABP5, LRP12, TAGAP, ITPRIP, CTAG2, MAL2, EPDR1, UCHL1, CISD1
Column: glal56_594.nxml--Gene_symbol
Caption: genes, among which 30 were up-regulated in early relapsed patients while seven were down-regulated (**Table II**)  Top 37 deregulated genes at FDR 0, among which 30 were up-regulated (A) while seven were down-regulated (B) in early relapse cases in training set∗CTAG1A /// CTAG1BEPDR1CTAG2FAM70APKP2HTR2CNGFRAP1LRIG1PFKPFGFR3NAP1L3AGAP1WBP5ROBO1SGCBDSG2TEAD1NUDT11UCHL1MAL2WHSC1RAB15HIST1H4HFABP5MSTO1 /// MSTO2PMAGEB2HMGN5MAFCISD1LRP12TAGAPRSBN1C6orf204ITPRIPEEF1A1SEPT9REEP5

Paper: PMC4444991
